Paper: PMC7862794
Source: Rummagene, which extracts columns of genes from supplementary tables. Genes are given as human symbols even where the study used another organism, and not in the table's order.

Column: Table_2.xlsx-Supplementary_Table_S2-Gene_symbol
Caption: in The Cancer Immunome Atlas (TCIA, https://tcia.at/). Detailed information on CIBERSORT is summarized in **Supplementary Table S2**  Click here for additional data file
Genes (518): STXBP6, CCL13, MXD1, HNMT, LHCGR, NTN3, CXCL11, ACHE, ADAMDEC1, S1PR5, FCER1A, PSG2, SLC15A3, CD86, ACAP1, CD160, FRMD8, BARX2, CD79B, ATP8B4, GPR183, PVRIG, CCL4, CA8, CD209, CDHR1, SKA1, CD69, AIM2, CLEC2D, TNFRSF17, BCL7A, MROH7, ASGR1, CD5, DAPK2, CXCL9, CCR5, STEAP4, CCL17, FPR3, CD3D, BFSP1, RAB27B, SPOCK2, RCAN3, BLK, UBASH3A, IL26, MAN1A1, TREM1, KLRB1, CD1D, MAGEA11, CD79A, ALOX15, DPP4, CMA1, HRH1, PCDHA5, SLC12A8, SPIB, MS4A3, CD8B, ETS1, IRF8, CXCR2, CD1E, CCR3, KIR2DL4, HK3, DHX58, TNIP3, HTR2B, ABCB4, CCR6, TNFRSF11A, SEC31B, APOBEC3A, CD244, GAL3ST4, VNN2, NCR3, GPR171, KIR2DS4, HPGDS, SLC12A1, RUBCNL, ADAMTS3, ICOS, ZNF324, CD27, HIC1, LST1, LCK, NCF2, DACH1, PLEKHG3, MMP9, BTNL8, VILL, CCL8, TSHR, LIME1, GYPE, CLEC4A, STAP1, CXCR5, BANK1, PRF1, SOCS1, MS4A1, BIRC3, PDCD1LG2, ADGRE3, MMP12, CD180, FAM174B, PTPRCAP, S100A12, GPR25, RENBP, IL12RB2, SMPD3, CLIC2, HESX1, SLCO5A1, NR4A3, CXCL10, MEP1A, GSTT1, CCL22, CFP, AMPD1, ELANE, CST7, MZB1, NMBR, CCDC102B, NOX3, CXCL13, C1orf54, CCL23, IL18R1, PRG2, KIR3DL2, SP140, PGGHG, FZD3, CCL7, SPAG4, ARRB1, SAMSN1, CD1C, ASGR2, FPR2, PLEKHF1, CD4, CD2, MEFV, LY86, CCL20, GRAP2, KYNU, SH2D1A, ST3GAL6, GZMA, SIT1, RIPOR2, NPAS1, GNLY, FCGR2B, RASSF4, FAM124B, MYB, MACF1, CD1A, CD33, UPK3A, CD80, IL4, ADGRE2, CTSW, C5AR2, TNFSF14, EGR2, KIR2DL1, HDC, RSAD2, HHEX, TNFAIP6, MAP4K1, ZBTB10, LAT, IL5RA, BRAF, SIRPG, CCND2, RASA3, CASP5, VPREB3, TNFRSF4, OSM, CTSG, KIRREL1, IL7, APOBEC3G, GASK1B, COL8A2, GPR19, IL17A, ST8SIA1, CYP27B1, REPS2, IL7R, CD38, P2RX5, TNFRSF13B, DENND5B, FLT3LG, CREB5, CD70, SKAP1, P2RX1, P2RY14, ZBP1, VNN1, ORC1, PPFIBP1, TYR, CTLA4, LTB, CCL5, CD6, TREM2, GPC4, CD8A, PKD2L2, IL5, RRP12, FZD2, CD72, ZNF135, FCER2, CD3E, LY9, CCL14, HLA-DQA1, CLEC10A, IL33R, GZMM, TREML2, HCK, TMEM156, CDA, IL9, MARCO, FLVCR2, NAALADL1, SELL, NIPSNAP3B, IL12B, FRMD4A, TGM5, CPA3, TEC, MS4A6A, IL4R, FASLG, DCSTAMP, C5AR1, CCL19, GPR65, EBI3, SEPTIN5, DUSP2, QPCT, CDK6, PASK, KCNG2, DGKA, PLA1A, EPB41, CD7, FES, CCL18, RGS1, CSF3R, LILRA3, CR2, CHI3L2, EFNA5, AZU1, KLRF1, HAL, CXCR1, IL3, APOL6, NCOR2, IFNG, PNOC, IL21, CDH12, ZFP36L2, TRAT1, ALOX5, HPSE, PRR5L, FRK, SMPDL3B, PDCD1, SSX1, IDO1, MNDA, P2RY13, DEFA4, KLRC3, TLR2, TLR8, TOP6BL, RALGPS2, TLR7, SCN9A, GNG7, AQP9, LAG3, TEP1, MAP4K2, CXCL5, RYR1, CD37, CHST7, CD96, GIPR, IFI44L, TCF7, EAF2, PAQR5, SIGLEC1, TNFRSF10C, PTGIR, NPIPB15, IL2RA, CEMP1, ETV3, CLEC7A, CD19, REN, CD247, ITK, HOXA1, RADX, KLRC4, ADRB2, PIK3IP1, ADGRE1, FCGR3B, BRSK2, ICA1, GZMB, NKG7, DEPDC5, EPHA1, CRYBB1, ANKRD55, RASGRP3, IFNA10, MANEA, C3AR1, LTA, GGT5, TMEM255A, MAK, IL1B, ZNF165, ST6GALNAC4, CSF2, INKA2, CXCL3, SLAMF8, WNT7A, PAX7, HLA-DOB, PPBP, TRPM6, FPR1, CRISP3, SERGEF, ADGRG3, MS4A2, RNASE2, MAP9, ZBTB32, PDK1, GZMH, ARHGAP22, AIF1, KLRK1, SLAMF1, NTRK1, GFI1, GZMK, MSC, CMKLR2, CXCR6, BCL2A1, PTPRG, DPEP2, CSF1, BST1, ZNF286A, CCR7, SIK1, NOD2, ABCB9, DSC1, MAP3K13, BPI, IGSF6, LAMP3, SLC7A10, LILRA4, PTGER2, SLC2A6, UGT2B17, LTC4S, FCRL2, BEND5, BMP2K, CCR10, CEACAM8, TXK, NPL, LILRB2, GALR1, PBXIP1, COLQ, FFAR2, CEACAM3, CD28, BHLHE41, PADI4, RPL10L, FCMR, H2AC8, TRIB2, PLCH2, CDC25A, NFE2, CD22, CD68, TBX21, CYP27A1, KLRG1, ADAM28, MBL2, MGAM, ZAP70, NME8, TRAF4, CD40LG, RNASE6, HSPA6, CLC, BACH2, CAMP, LILRA2, CCL1, PTGDR, CHST15, MMP25, IRAG2, ANGPT4, FOSB, CRTAM, IL1A, CHI3L1, TRPM4, WNT5B, KLRD1, IL18RAP, ZNF222, CD300A, MAST1, EPN2, TPSAB1, LEF1, FCN1, LAIR2, BCL11B, CCR2, PMCH, APOL3, NLRP3, ACP5, CD3G, KCNA3, SEPTIN8, ZNF442, FBXL8, MICAL3, RRP9, P2RY2, DHRS11, IL2RB, TTC38, CD1B, RGS13, GPR18, UGT1A8, FOXP3, P2RY10, RASGRP2, CD40, TCL1A, PGLYRP1, PDE6C, PLA2G7

Column: Table_3.docx-0-Antigen
Caption: CD8, 1:50 dilutions of Opal™690. Detailed information of reagents and antibodies is provided in **Supplementary Table S3**  Click here for additional data file
Genes (5): NCAM1, CD68, CD8A, CD14, CD4
